Paper: PMC9564825
Gene lists read by software from the paper's tables and supplementary files (Rummagene). Names were converted to human gene symbols, whatever the organism studied; row order is not kept.

Column: pnas.2207605119.sd01.xlsx-raw-Gene_Symbol
Genes (726): GNAI1, CFAP126, CCDC146, YIF1A, PPA2, NANS, LCA5, MLF1, AHCY, CKB, ADH1A, CYB5R3, ETHE1, CD9, DRC10, HACD3, NRP2, GSN, RAB6A, DNAI7, ACTC1, TULP3, ANXA3, ARPC1B, CALR, LDHB, CAP1, TKT, HLA-DRB1, H2AC12, NHERF1, ATP8B1, TUBB4B, SFN, ODAD2, EPS8L2, ANKRD13A, MTX2, WDR19, DNAI4, PFKP, FUT6, TEKT1, TMC5, GALNT1, NDUFB10, RPN2, IFI16, YWHAE, MIA, CRABP2, SLC25A3, NME7, RPS9, MYL6, TXN, SPEF1, KIF19, GSTA1, GSTK1, ERMP1, LRBA, ATAT1, CAPS, ATP5F1D, RIBC1, TMT1A, CNP, DARS1, SDCBP2, RPS16, PCBP1, DYNLRB2, NDUFB9, DNAH6, CFAP43, SCGB1A1, CFAP206, CCDC39, CLU, DLST, PRDX2, CIBAR2, DRC3, STOML3, OAS2, NPEPPS, CFAP95, STEAP4, SPAG16, SAMHD1, ODAD4, ARHGDIA, ERO1A, PPIL6, STXBP2, PPP2R2A, WDR47, SCP2, LMNA, PSMA6, SPRR3, RRAD, ATP5F1C, IFT74, ALDH9A1, LGALS3, CKMT1A, RPGR, ALDOA, SEC22B, VWA3A, CFAP69, ERICH3, ACSL3, CHMP4B, BBS1, P4HB, ALDH2, CCDC74B, HSPA9, C1orf87, FSCN1, HNRNPK, MYO1B, PFN1, ACTN2, HSPB1, PRDX5, TXNL1, DYNLT1, FLOT2, ADGB, PRDX4, MLF2, DRC7, NQO1, VDAC2, GANAB, PPIB, HSD17B4, TUBB, H6PD, GSTP1, CPNE3, CTSB, RAP1A, GRIN3B, STK36, DYNLRB1, DNAJB2, ENKUR, CAPZA1, CEP41, BLVRA, TTC29, TPPP3, STARD10, CFAP65, IFT57, CRYM, ENKD1, DRC2, CFAP61, CIMAP1B, ATP2A1, SERPINB1, VWA3B, EIF4G2, HSPA4L, AKR1C4, IQUB, ALDH4A1, RP1, RHOA, MATR3, ADH5, HNRNPF, EIF4A1, IFT70A, NAGK, PDXK, PSIP1, HSPA8, RPL27A, TUBA4A, MDH1, PSMB5, RAB25, DDX3Y, CFAP161, CFAP53, CDHR4, SLC25A13, FAM81B, EEF1G, LDHA, UFC1, EEF1A1, RALA, CUL9, CFB, GUK1, PPIA, PCK2, DCDC2B, ADH7, ENOPH1, HNRNPM, IFT38, STOM, SDHA, DCDC1, BBS7, PEBP1, EFHB, CLIC3, IFT52, FMO3, RSPH10B, PLEKHA5, CANX, LRRC18, CSTB, HSD17B10, CFAP73, CFAP20, COPA, ARF4, EPPK1, H2BC3, RSPH10B2, STOML2, ACTR2, AKR1B15, PRKAR2B, CFAP54, CEP126, ALDH3B2, ETFA, CHMP6, SLC25A6, GNA14, VCP, DHX9, EEF2, VARS1, CMPK1, SQOR, S100A14, CCT8, SERPINF1, PTGR1, TEKT2, TTC21B, PDIA3, HEBP2, CAPNS1, CNDP2, ABHD11, TEKT4, DRC1, CCDC40, GPD1L, RALB, SSR1, COL21A1, HKDC1, ADGRF1, IFT140, DNAH9, SSBP1, IFT122, FDPS, DTHD1, H4C1, FHAD1, BBS9, AGRN, IQGAP1, PSMB6, HNRNPH2, FGFBP1, DNAH17, WDR1, ATP5MK, DNAH10, DNAL1, AP1B1, MYOF, CFAP97, HSP90B1, CFAP300, EZR, PTGES3, NIBAN2, CFAP70, MAOA, CFAP77, CFAP58, ALDH1A1, RSPH3, GNA11, MVP, RPL22, MDH2, DSTN, ARMC3, FRK, PCYOX1, MORN5, GNAI3, IFT22, S100A6, PFN2, TUFM, PIERCE2, TEKT3, LRRC34, CEACAM7, PPP2R5A, RAN, DNAH3, TM9SF2, KIF2A, PGLS, PHB2, HSPA1L, DNAJB8, CFAP47, ATP5F1B, IQCE, BBS4, GFPT1, CFAP74, AKR1C2, GPI, YWHAB, KIF21A, DNALI1, RAB11B, AK8, CFAP57, RAP2B, TAGLN2, RSPH9, ACAD9, SPAG6, C3, IFT88, MYH9, UQCRB, RNPEP, KATNB1, NME9, DNAI2, SLK, HSP90AA1, DYNC2LI1, CFAP251, DYNC2I2, GDI2, MNS1, TMX1, ATP1A1, ARID4B, IFT27, WDR35, CFAP96, MYO6, SUCLA2, RARRES1, MAP2K1, ANXA2, TUBB2B, HSPH1, IPO7, ODAD3, UCHL5, ENO1, UBXN11, ATP5PB, CCDC13, SPAG17, TRMT112, H2BC9, GPX4, LAMA3, CFAP263, BCAP31, SPA17, NIBAN1, CCDC170, JHY, CFAP276, IFITM3, SNRPE, ACTN4, SEC11A, DYNLT4, IFT172, VMO1, AKR1A1, HIBCH, EPS8, C1QBP, VPS4B, EFCAB7, IFT43, COPB2, RARS1, PRKAR2A, CFAP184, PRKACA, PSMA1, BAX, DRC4, TOLLIP, CAP2, VAT1, EIF4A2, SAXO2, ENO3, ANXA5, ASS1, VPS35, CLIC1, ARF3, RUVBL2, RPS11, TGM2, SERPINB6, DNAJB13, DLEC1, RAC1, LRPPRC, PGAM1, RPSA, CDHR3, DNAH1, CEACAM5, CIB1, TUBA1C, CD59, RNH1, ALDH7A1, ALDH3B1, SNAP23, SLC44A4, DNAAF9, GPX1, DDOST, MGST3, CFAP210, HADHB, DNAH7, RUVBL1, RPN1, CFAP46, MYADM, ODAD1, DNAI3, PHB1, ACTG1, EFEMP1, MRPL37, CBR1, CFAP68, PDHB, EPHX1, EFHC1, UBA1, RDH11, CAPN1, CCDC78, ARMC2, RPL7, NME5, HYOU1, VDAC3, CSPP1, ACO2, TUBA1B, PACRG, S100P, GCLM, FTH1, ACTN1, HK2, DYNC1H1, CFAP45, ARPC2, TTLL12, FDXR, RSPH4A, ETFB, ANXA1, KIF3B, CEACAM6, RPL15, ACADM, IDH2, PC, KRT13, CRIP2, HSPA5, PROM1, LRRC71, CAPZB, ULK4, OLA1, VILL, ILF2, UGP2, NPM1, SPATS2L, SLC3A2, SLC6A14, ALOX15, HDLBP, ATP6V0A4, UQCRC2, BROX, CFAP44, NAMPT, CAMSAP1, LRRC74B, LAP3, MMP10, GLIPR2, CIMIP2B, CFAP107, YWHAH, GNB2, PPP2R1A, AKR1B10, DHRS9, GLUD1, TARDBP, ROPN1L, AKR7A2, EFCAB6, PPP1CC, SPEF2, KATNAL2, ACADVL, ALDH1A3, HK1, PGD, YWHAZ, A2ML1, YWHAG, GNAS, TUBAL3, HYDIN, LMAN1, CCDC17, CAPZA2, UQCRC1, BPIFA1, MTHFD1, HNRNPC, RIBC2, LMAN2, TMED2, PRMT1, LSR, CLIC6, SERPINB5, CYC1, DNAH12, CFAP52, CFAP410, GMDS, YWHAQ, CS, DYNC2I1, COX4I1, AK9, CEACAM8, ATP5MG, SPACA9, IQCK, ESD, RPS3, RAB5A, LRRC23, HNRNPCL2, RSPH14, TPI1, HSP90AB1, TSFM, ERLIN1, MYCBPAP, HM13, KATNA1, SAMD15, MYO1D, DNAH2, TTC21A, ERLIN2, RAB13, EFHC2, LZTFL1, ERO1B, PSMD11, HNRNPU, CCDC180, DRC9, CYB5D1, ARL6, DNAH11, HSPG2, ARF6, ATP5F1A, IFT56, AHNAK, GNAQ, ACAD8, VPS28, RAB10, TMEM165, GOT2, FSIP1, IFT80, SAXO4, ISG15, NT5C2, TTC5, LARS1, DYNC2H1, ABCD3, PDCD6IP, ALDOC, PRKDC, CFL1, KIAA2012, LRTOMT, DNM2, OTUB1, NDUFA11, IFT20, PKM, TMEM33, SLC25A5, BPIFB1, RSPH1, FCGBP, RIMBP3, PSMC1, CP, HADHA, CYB5R1, FASN, EHD4, CEP104, MTCH2, CFAP91, RAB1A, ACTA2, GALE, COL1A1, ZBBX, ANKRD42, MORN3, KPNB1, SDCBP, ECH1, ACP1, PGK1, MUC5B, DYNLL1, IFT81, CFAP144, ELOB, HSPA2, IDH1, HSPA4, NUDC, GNAI2, HEBP1, LYPD2, UBA52, ACOT13, DNAH5, NME2, SAMM50, TOMM40, ALDH3A1, PSMA8, CCDC181, CKAP5, DNAJC5, LCN2, BLVRB, TMED10, SFXN1, AK7, RAB7A, SNX27, SFPQ, CFAP90, MACF1, KIF27, VDAC1, ECHS1, PRDX3, DYNLT2B, PRDX1, TALDO1, S100A11, CLTC, DYDC2, DNAI1, TMBIM1, STAT1, ANXA4, HSPA1B, ARPC1A, ELOC, EFCAB10, PLEKHS1, MYH14, GAPDH, C10orf95, EPS8L1
